Paper: PMC12410342
Gene lists read by software from the paper's tables and supplementary files (Rummagene). Names were converted to human gene symbols, whatever the organism studied; row order is not kept.

Column: main.nxml-Table_2-Gene
Genes (6): ERCC5, FNTB, GAPDH, HLA-G, EGFL8, BRD3

Column: main.nxml-Table_3-Unnamed_0
Genes (9): HLA-G, FNTB, BRD3, MDM2, TP53, VEGFA, EGFL8, CDKN1A, ERCC5
